Paper: PMC12563006
Gene lists read by software from the paper's tables and supplementary files (Rummagene). Names were converted to human gene symbols, whatever the organism studied; row order is not kept.

Column: ijms-26-09909.nxml-Table_6-Overlaps
Genes (29): BDNF CCL3 CD200 CD47 CD68 CNR1 FGF13 GABRA5 GABRD GPER1 HMGCR HMGCS1 IL17RA IL2 IL2RB IL2RG IL6R LAMP1 LAMP2 NEUROG2 PANX1 PANX2 PRKACA RND2 ROCK1 ROCK2 SNCA SQLE TRPC1
